Paper: PMC10184351
Gene lists read by software from the paper's tables and supplementary files (Rummagene). Names were converted to human gene symbols, whatever the organism studied; row order is not kept.

Column: 12964_2023_Article_1131.nxml--Primer
Caption: from HULEC-5a and cDNA was generated as described previously [36]. mRNA transcript expression of RNase**1**  Primer sequences 5′➔3’CXCL8CXCL10ICAM-1RNase1RPS18TLR2TLR4
Genes (6): CXCL8 CXCL10 ICAM1 TLR2 TLR4 RPS18
